Gene lists read by software from the paper's tables and supplementary files (Rummagene). Names were converted to human gene symbols, whatever the organism studied; row order is not kept.

Genes (2039): AARD, AASS, ABCA1, ABCC6, ABCC8, ABCG1, ABCG8, ABHD13, ABHD6, ABLIM2, ABR, ACAA2, ACACB, ACAD11, ACADS, ACAP1, ACAP3, ACAT1, ACBD6, ACE, ACOT11, ACSL5, ACSM3, ACTA2, ACTL9, ACTR3, ACTRT1, ACTRT2, ACYP2, ADAM23, ADAM9, ADAMTS1, ADAMTS14, ADAMTS17, ADAMTS2, ADAMTS20, ADAMTS3, ADAMTS7, ADAR, ADCY9, ADGRD1, ADGRE5, ADGRF5, ADGRL2, ADH5, ADH7, ADK, ADRA1D, AEN, AFAP1, AGAP2, AGFG2, AGO1, AGPAT2, AHR, AHSG, AK6, AKAP14, AKAP8L, AKIP1, AKNA, AKNAD1, ALDH1A3, ALDOB, ALG10B, ALG13, ALK, ALPK1, ALX1, AMBP, AMH, AMMECR1, ANAPC4, ANGPTL2, ANGPTL7, ANK3, ANKEF1, ANKRD13C, ANKRD27, ANKRD33B, ANKRD49, ANKRD50, ANO1, ANO10, ANO2, ANO3, ANO4, ANXA1, ANXA2, ANXA4, ANXA5, ANXA6, AOC3, AP1G2, APBB1, APEX2, APLP1, APOBR, APOH, AQP3, AQP8, AREL1, ARF3, ARF5, ARG2, ARHGAP1, ARHGAP11A, ARHGAP26, ARHGAP27, ARHGAP44, ARHGAP8, ARHGDIG, ARHGEF26, ARHGEF39, ARHGEF6, ARID1B, ARID4A, ARID5A, ARID5B, ARL11, ARL13A, ARL13B, ARL2, ARL4D, ARL5B, ARL5C, ARL6IP5, ARPC4, ARPC5, ARPC5L, ARPIN, ARRB1, ARRDC1, ARSB, ASB13, ASB18, ASB4, ASB5, ASB8, ASH2L, ASL, ASPHD1, ASTN1, ASTN2, ASXL3, ATAD1, ATAT1, ATL3, ATOH8, ATP13A3, ATP1A1, ATP1B2, ATP2B1, ATP6AP2, ATP6V0A1, ATP6V0B, ATP6V1G2, ATP8B1, ATXN1L, ATXN7L1, AVL9, AVPI1, AWAT2, AXIN2, AZI2, AZIN2, B2M, B3GNT9, B4GALNT1, B4GALNT2, B4GALNT3, B4GALT2, BAG6, BAIAP2, BANF2, BAP1, BARX1, BASP1, BBS9, BBX, BCAR1, BCAS2, BCCIP, BCL10, BCL2L13, BCL6, BCL6B, BCORL1, BEND4, BEND7, BEST1, BEST3, BEX2, BFSP1, BICC1, BIK, BIN2, BIRC3, BLTP3A, BLVRB, BMP2K, BMP7, BNIPL, BOC, BOD1, BOK, BRAP, BRSK1, BST2, BTG2, BZW1, C1QBP, C1QL4, C3, CABS1, CACNA1A, CACNB2, CADM4, CADPS, CALCA, CALML3, CALML4, CALN1, CAMK2D, CAMK4, CAMKMT, CAMTA1, CAND2, CAPG, CAPN1, CAPN8, CAPNS1, CAPNS2, CARF, CASP1, CASP2, CASP6, CASP8, CASR, CAST, CAV2, CBARP, CBLN1, CBLN3, CBY2, CCBE1, CCDC107, CCDC117, CCDC150, CCDC159, CCDC187, CCDC188, CCDC28A, CCDC33, CCDC42, CCDC43, CCDC51, CCDC68, CCDC74A, CCDC77, CCDC86, CCDC91, CCDC93, CCL1, CCL22, CCL5, CCND2, CCNJ, CCNK, CCNL1, CCNL2, CCRL2, CD200, CD302, CD33, CD63, CD81, CD99L2, CDC37, CDC37L1, CDC42, CDC42BPB, CDC73, CDCA5, CDH10, CDH11, CDH13, CDH23, CDH26, CDH3, CDK15, CDK18, CDK5R1, CDK6, CEACAM20, CEBPB, CELF3, CELF5, CENPA, CENPN, CEP112, CEP250, CEP78, CERK, CETN3, CFAP184, CFAP45, CFAP54, CFAP74, CFAP77, CFHR1, CGNL1, CHAF1B, CHGA, CHIT1, CHMP4B, CHMP7, CHN1, CHP2, CHRAC1, CHRNA5, CHRNB2, CHRNB4, CHSY3, CHTF18, CHTF8, CIAO1, CIB2, CIMAP1B, CIMIP2A, CLASP2, CLDN11, CLDN15, CLDN3, CLDN4, CLDND1, CLEC18A, CLINT1, CLIP2, CLIP3, CLMN, CLN5, CLN8, CLPS, CLVS2, CMIP, CMTM1, CMTM3, CNIH1, CNIH2, CNN3, CNP, COBL, COIL, COL11A1, COL1A2, COL23A1, COL4A1, COL4A5, COL5A1, COL5A3, COL7A1, COMMD9, COMT, COQ10A, COTL1, COX6A2, COX6B2, COX7B, COXFA4, CP, CPA2, CPAP, CPD, CPE, CPEB3, CPLX1, CPM, CPNE4, CPSF4L, CPVL, CR2, CRB3, CREB3, CRELD1, CRIM1, CRISPLD1, CRK, CRMP1, CRY2, CRYAB, CSE1L, CSF1R, CSMD1, CSPP1, CSRNP3, CST8, CSTB, CSTF2, CTAG2, CTDNEP1, CTDP1, CTSA, CTSB, CTSD, CTSL, CTSO, CTTN, CTTNBP2NL, CUEDC2, CUL4B, CXCL1, CYB561, CYB5R2, CYGB, CYLC1, CYP19A1, CYP20A1, CYTH3, DAB2, DACT3, DAD1, DAGLB, DAP, DBNDD1, DBP, DBT, DCAF17, DCAF4, DCAF5, DCLK1, DCTD, DCUN1D2, DCX, DDA1, DDAH1, DDAH2, DDR1, DDX10, DDX19B, DDX3X, DDX3Y, DDX52, DDX56, DECR1, DEGS1, DENND3, DENND4A, DERL3, DGAT2, DGCR6, DGKK, DHFR, DHRS4, DHX35, DIP2A, DISC1, DLGAP4, DLL4, DLX5, DMAP1, DMRT2, DNAH6, DNAJB12, DNAJB5, DNAJB8, DNAJC14, DNAJC18, DNAJC25, DNAJC6, DNASE1L3, DNM2, DNMT1, DNTT, DOC2A, DOCK5, DOK4, DOK7, DPF3, DPH1, DPYSL5, DRC5, DRC7, DRP2, DSCC1, DSN1, DSP, DST, DSTN, DUS2, DUSP1, DUSP21, DUSP23, DUSP3, DUSP5, DYNC2I2, DYNLL1, DYNLT3, DYRK1B, DZANK1, DZIP1L, DZIP3, E2F1, E2F2, E2F5, EAF2, EBNA1BP2, EBP, EBPL, ECM1, ECT2, EDA, EDRF1, EED, EEF1AKMT1, EEFSEC, EEIG1, EFCAB12, EFCC1, EFNA5, EFNB2, EFR3A, EGF, EGFLAM, EGR1, EHBP1, EIF1B, EIF2B4, EIF3H, EIF4E, EIF4G1, EIF4H, EIF5, EIF5B, ELAC1, ELAVL2, ELAVL4, ELMO1, ELOVL5, EMB, EMC10, EMID1, EMILIN2, ENPP3, EP300, EPB41, EPB41L2, EPB41L4B, EPHB1, EPHX4, EPS15L1, EPS8, EPS8L1, EPS8L3, EPYC, ERCC6L, ERGIC1, ERLN, ERMARD, ERN1, ERRFI1, ESD, ESR1, ESYT3, EVC2, EVPL, EZH1, F13A1, FABP12, FAIM, FAM110A, FAM131B, FAM131C, FAM13A, FAM13B, FAM161A, FAM168A, FAM168B, FAM181A, FAM185A, FAM193B, FAM20C, FAM227A, FAM234A, FAM47C, FAM50A, FAM50B, FAM53A, FAM78A, FAM8A1, FAN1, FANCC, FANCD2OS, FBLL1, FBRS, FBXL15, FBXO11, FBXO2, FBXO36, FBXO39, FBXO42, FBXO44, FCSK, FEM1B, FFAR4, FGD5, FGF18, FGFR1OP2, FHIP1B, FHL2, FKBP10, FKBP15, FLNC, FLT1, FLYWCH1, FMNL1, FNDC3B, FNDC8, FOLR1, FOSL2, FOXD2, FOXJ2, FOXP1, FOXP4, FRAT2, FREM2, FRG1, FRY, FRYL, FRZB, FSCB, FSCN3, FST, FUBP3, FUNDC2, FXYD2, FXYD5, FYCO1, FZD1, FZD7, FZD9, GAB1, GABBR2, GABPB1, GABRA5, GAD2, GADD45A, GADD45B, GALNS, GALNT10, GALNT18, GARIN1A, GARIN1B, GARIN3, GARIN5B, GATA2, GATM, GBE1, GBP2, GCC2, GCK, GCSH, GDF7, GDPD1, GGA2, GGA3, GGH, GGT7, GID8, GIMAP6, GINM1, GIPC3, GJA1, GLB1L3, GLRX2, GLT6D1, GMDS, GML, GMPR, GNAQ, GNAT2, GNB2, GNG8, GNL3, GNS, GOLGB1, GOLIM4, GOLM2, GOLT1B, GOSR2, GOT1L1, GPAT4, GPATCH11, GPD1, GPHN, GPKOW, GPR107, GPR135, GPR146, GPR15, GPR153, GPR157, GPR27, GPR3, GPR88, GPX1, GPX6, GRAP2, GRB10, GRIA1, GRIA3, GRINA, GRIPAP1, GRM1, GRM2, GRN, GSDMD, GSG1, GSK3B, GSTM2, GTPBP2, GUCA2A, GUK1, GULP1, H1-4, H1-6, H2AB3, H2AC21, H4C9, H6PD, HAS1, HCFC2, HCN4, HDAC11, HDAC4, HDAC6, HDAC9, HDDC3, HDHD3, HELQ, HERPUD1, HES1, HESX1, HEXB, HEXIM2, HEY2, HGFAC, HGSNAT, HHEX, HHIPL2, HINT2, HIPK1, HIPK3, HIVEP3, HK1, HK2, HMBS, HMCES, HMGCL, HMGN1, HMGXB4, HNRNPH2, HNRNPUL1, HOMER3, HOXB9, HOXC8, HPS5, HS1BP3, HSBP1L1, HSD17B11, HSD17B12, HSD17B7, HSDL2, HSPA12B, HTRA1, HUNK, HYAL2, HYAL4, HYDIN, HYI, ID2, IDH1, IDH3G, IFIH1, IFNGR2, IFT38, IFT43, IFT54, IGFBP3, IGIP, IGSF11, IGSF9, IK, IKZF4, IL10RB, IL12RB1, IL16, IL17RA, IL20RA, ILDR2, IMP3, IMPACT, INF2, ING1, ING3, ING5, INHBA, INO80D, INSC, INSIG1, INSR, INTS10, IPO7, IPO9, IQCF3, IQGAP2, IRAK1, IRF1, IRF2BPL, IRF4, IRF6, IRS4, IRX2, ISG20L2, ISOC1, ITFG1, ITGA6, ITGA9, ITGAV, ITGAX, ITGB5, ITIH2, ITM2A, ITM2B, ITM2C, ITPK1, ITPKA, ITPKB, ITPKC, IZUMO1, JAK3, JAM2, JMJD6, JPH1, JPH4, JUN, JUNB, KAZALD1, KBTBD2, KBTBD3, KBTBD7, KCNAB3, KCNB1, KCND1, KCND3, KCNG1, KCNG3, KCNH8, KCNIP2, KCNIP4, KCNK13, KCNK2, KCNN4, KCNQ2, KCNQ4, KCNU1, KCTD10, KCTD20, KCTD21, KCTD3, KCTD6, KDM4A, KDR, KIF13B, KIF18B, KIF1A, KIF1C, KIF26B, KIFC1, KIFC3, KLF10, KLF17, KLF6, KLF7, KLF9, KLHDC7A, KLHDC7B, KLHDC8B, KLHL12, KLHL3, KLHL31, KLHL32, KLK1, KLKB1, KLRG1, KLRG2, KMT2B, KNSTRN, KPTN, KREMEN1, KRT73, KRT77, KRT80, KRTAP24-1, KRTAP26-1, KYAT3, L2HGDH, L3MBTL2, L3MBTL3, LAMA1, LAMB2, LAMC1, LAMC2, LAPTM4B, LAPTM5, LARS1, LATS1, LATS2, LAX1, LBH, LCK, LCN2, LCP1, LDHB, LDHD, LELP1, LENG1, LEO1, LETMD1, LFNG, LGALS12, LGALS8, LGALS9, LGI4, LGMN, LHX1, LHX3, LHX8, LIFR, LILRA5, LIMK2, LIN7C, LINS1, LIPA, LIPE, LIPH, LITAF, LIX1L, LMNB1, LMNTD1, LMNTD2, LMO4, LONP1, LOX, LOXL1, LPCAT1, LPIN1, LPIN2, LPP, LRCH1, LRG1, LRGUK, LRP12, LRP2BP, LRP5, LRP8, LRRC10B, LRRC17, LRRC2, LRRC3, LRRC52, LRRC57, LRRC58, LRRC59, LRRC73, LRRIQ4, LSR, LTBP1, LTC4S, LUM, LY6E, LYPD8, LYRM4, LYSET, MAF, MAFF, MAGEF1, MAML1, MANF, MAP2K7, MAP3K9, MAP6, MAP7, MAPK10, MAPK11, MAPK6, MAPK7, MAPKAPK2, MAPRE1, MARVELD2, MAS1, MAST3, MAT2B, MATK, MAZ, MBD2, MBD4, MBD5, MCC, MCF2L, MCM7, MCTP2, MCU, MDC1, MECP2, MED12, MED12L, MED27, MEGF9, MEIS3, MEP1A, METTL9, MFGE8, MFSD6L, MGAM, MGARP, MGAT4B, MGAT5, MGP, MGST1, MICAL2, MICAL3, MICALL1, MID2, MIEF1, MIMS2, MISP, MLKL, MLX, MLXIP, MLXIPL, MMACHC, MMP17, MMP28, MMS19, MNX1, MOCOS, MORF4L2, MORN4, MPDU1, MPDZ, MPHOSPH9, MPND, MPPE1, MPZL2, MR1, MRGBP, MROH8, MROH9, MRPL52, MRPS12, MRPS14, MRPS2, MSANTD1, MSH5, MSI1, MSL3, MSRA, MSRB1, MSS51, MTCH1, MTFR1L, MTFR2, MTMR3, MTMR4, MTMR7, MTSS1, MTUS1, MUC2, MUC4, MUC6, MVP, MXD3, MXRA8, MYBL2, MYDGF, MYH1, MYL1, MYL11, MYL12A, MYL3, MYNN, MYO15B, MYO18B, MYO1C, MYO3A, MYOCD, MYOM2, MYOZ2, MZB1, NAALAD2, NABP1, NAGS, NALF1, NANS, NAP1L2, NAPA, NAPRT, NAT8, NAV1, NBEA, NBL1, NBN, NBR1, NCAPG2, NCF4, NCOR2, NCS1, NDFIP1, NDFIP2, NDUFA6, NDUFB11, NECAB1, NECAB3, NEIL3, NEK10, NEK7, NEK9, NEUROG1, NFATC1, NFE2, NFE2L1, NFIC, NFIL3, NFKB2, NFKBIA, NGRN, NHEJ1, NHERF1, NHP2, NIBAN2, NID1, NIM1K, NINJ1, NIPAL3, NIT1, NKAIN3, NKIRAS1, NMD3, NMRK1, NOP56, NOS1, NOS1AP, NOTCH1, NOVA2, NOXRED1, NPAT, NPB, NPHP3, NPL, NPR3, NPTN, NPTX1, NPTX2, NR1D1, NR2E1, NR4A3, NRARP, NRIP3, NRXN2, NSMAF, NSRP1, NT5C1A, NT5E, NTN4, NUAK1, NUCKS1, NUDC, NUDT7, NUFIP1, NXNL2, NXPE4, OAT, OCM, ODF1, ODF2, OLAH, OLFM1, OLIG1, ONECUT2, OPRD1, OPRL1, ORAI1, ORC1, ORMDL3, OSBPL10, OSBPL6, OSBPL7, OSGEPL1, OSGIN1, OSMR, OTUD3, OTUD5, OTUD6B, OVGP1, OXA1L, OXCT1, P2RX4, P2RX7, P2RY2, P4HA2, PABIR3, PABPC1L, PADI1, PADI2, PAICS, PAIP2, PAK4, PAK6, PALLD, PAN3, PANK2, PAPLN, PAPOLA, PAPPA, PAPPA2, PAQR5, PARM1, PARP12, PARP9, PARVA, PARVB, PATZ1, PAX3, PBDC1, PCDH10, PCDH17, PCDH7, PCDH9, PCDHB1, PCDHB4, PCDHB6, PCGF1, PCSK2, PCSK4, PCTP, PCYT1A, PCYT1B, PDCD4, PDE2A, PDE3B, PDE4A, PDE6A, PDE6D, PDE6H, PDGFA, PDGFC, PDGFD, PDHA1, PDIA5, PDILT, PDK3, PDK4, PDP1, PDPN, PDZD8, PDZK1, PEG3, PENK, PER1, PEX12, PEX5L, PFKFB1, PFKFB3, PFKM, PFN1, PGAP2, PGBD1, PGLYRP3, PGM1, PHACTR1, PHC1, PHF19, PHF20, PHF21B, PHF3, PHLDA3, PIEZO2, PIK3AP1, PIK3CB, PIK3CG, PIK3IP1, PIM1, PIM3, PIP5K1B, PIP5KL1, PITPNC1, PJA2, PKM, PKP1, PKP3, PLA2G10, PLA2G12A, PLA2G6, PLAGL2, PLAT, PLBD2, PLCE1, PLCG2, PLCL1, PLCXD2, PLD1, PLEKHA3, PLEKHG4, PLEKHJ1, PLEKHM1, PLEKHN1, PLEKHO1, PLEKHO2, PLN, PLOD2, PLPP1, PLPPR2, PLTP, PLXNB1, PNLIP, PNMT, PNPLA3, PNPLA7, PNPLA8, POC5, PODN, PODXL, POGK, POLDIP2, POLH, POLR1D, POLR1E, POLR2B, POLR2I, POPDC1, POU2AF1, POU6F2, PP2D1, PPARG, PPEF1, PPHLN1, PPIG, PPIL4, PPM1A, PPM1F, PPM1H, PPM1J, PPP1R17, PPP1R18, PPP1R21, PPP1R3A, PPP1R3E, PPP1R42, PPP1R8, PPP2R1B, PPP2R2B, PPP2R5B, PPP3CB, PPRC1, PRAME, PRAMEF12, PRDX2, PRELP, PRKAR2A, PRKCD, PRKCG, PRKCQ, PRKD2, PRKG1, PRM2, PROC, PROCA1, PROX1, PRPF3, PRPH, PRPSAP1, PRR11, PRR14L, PRR22, PRR3, PRR30, PRR32, PRR5, PRRC2A, PRSS35, PRSS37, PRSS50, PRSS55, PSAP, PSAT1, PSD4, PSEN2, PSMA7, PSMD10, PSMD5, PSMD9, PSME3, PSMF1, PSTPIP1, PTCD2, PTCHD1, PTGES2, PTGR1, PTK2B, PTOV1, PTPN11, PTPN14, PTPN7, PTPRD, PTPRN2, PTPRS, PUF60, PWWP2A, PXDC1, PYGM, PYHIN1, PYM1, PYROXD1, RAB11FIP4, RAB12, RAB1A, RAB36, RAB3B, RAB3D, RABGEF1, RAD51B, RAD9A, RALB, RAMP1, RANGAP1, RAPGEF2, RARB, RASA3, RASA4, RASAL1, RASD1, RASGEF1C, RASL10A, RASSF8, RBBP9, RBM43, RBM47, RBP1, RBPMS, RBPMS2, RCN1, RCOR1, RCOR2, RDH10, RDX, REC8, REEP3, REEP5, RELL1, REXO4, RFC2, RFC4, RFX3, RFX4, RFX6, RGS2, RGS22, RGS4, RGS6, RHBDF2, RHBDL3, RHEB, RHEBL1, RHOC, RHOG, RHOH, RHOQ, RHOU, RHPN2, RIBC1, RIIAD1, RIMBP2, RLIM, RMI1, RMND5A, RMND5B, RND2, RND3, RNF115, RNF122, RNF138, RNF144A, RNF166, RNF167, RNF208, RNF214, RNF25, RNF4, RNF44, ROBO1, ROBO3, ROR2, RPF1, RPF2, RPH3A, RPH3AL, RPL7L1, RPRD2, RPRML, RPS2, RPS6KA1, RPS6KA6, RPTOR, RRAD, RRAGA, RRAGD, RRM2B, RRP1, RRP36, RSPH14, RSU1, RTCA, RTKN2, RTN2, RTN4RL2, RTP2, RUMY1, RUNDC3B, RWDD3, RXFP4, S100A10, S100A13, SACK1A, SACS, SAFB2, SAG, SAMD4B, SAP30L, SART3, SAT1, SAT2, SATB2, SATL1, SCAMP3, SCG2, SCIN, SCML2, SCN4A, SCNM1, SCOC, SCRN2, SDC2, SDC4, SDE2, SDF2, SDSL, SEC14L2, SEC14L3, SEC24A, SEC31A, SEL1L3, SEMA3G, SEMA4F, SEMA6B, SEMA7A, SENP5, SERINC2, SERP2, SERPINA5, SERPINA9, SERPINB7, SERPINE2, SERPINH1, SERTAD1, SERTAD4, SESN1, SF3A2, SFTPA1, SGCB, SGMS1, SGMS2, SGSM2, SH2B2, SH2B3, SH3BGR, SH3BGRL3, SH3GL3, SH3TC2, SHB, SHBG, SHKBP1, SHMT1, SIAE, SIDT1, SIK1, SIN3A, SIPA1L1, SIPA1L3, SIRAL1, SIRT2, SIX4, SKI, SLAMF9, SLC11A2, SLC16A2, SLC16A7, SLC17A5, SLC17A9, SLC18A3, SLC18B1, SLC22A23, SLC24A5, SLC25A18, SLC25A3, SLC25A30, SLC25A37, SLC25A38, SLC25A46, SLC25A47, SLC25A48, SLC26A9, SLC2A10, SLC30A4, SLC34A2, SLC35A1, SLC35A2, SLC35A5, SLC35B3, SLC35E1, SLC35G3, SLC36A3, SLC38A9, SLC40A1, SLC44A2, SLC47A1, SLC4A1, SLC4A11, SLC4A3, SLC51A, SLC52A3, SLC5A5, SLC66A2, SLC6A16, SLC6A8, SLC75A1, SLC7A14, SLC7A2, SLC7A5, SLC7A6, SLC8B1, SLCO2B1, SLIT3, SLN, SLX9, SMAD3, SMARCC1, SMG7, SMIM10L2A, SMNDC1, SMOC1, SMOC2, SMOX, SMPD3, SMU1, SMYD2, SNAI2, SNED1, SNRNP40, SNRPA1, SNRPC, SNTB1, SNTB2, SNTG1, SNTG2, SNX10, SNX18, SNX21, SNX3, SNX4, SNX7, SNX8, SOBP, SORCS3, SOX10, SOX3, SOX9, SPACA4, SPACA5, SPAG16, SPARC, SPATA18, SPATA2, SPATA20, SPATA3, SPATC1, SPATS1, SPECC1, SPEM1, SPHK2, SPHKAP, SPI1, SPIN1, SPMAP2L, SPMIP9, SPNS2, SPP1, SPPL2A, SPPL2B, SPRED1, SPRED2, SPRED3, SPRY4, SPSB2, SPTBN4, SRD5A1, SREK1IP1, SRF, SRFBP1, SRI, SRPK2, SRSF1, SRXN1, SS18L1, SSR4, SSTR3, ST3GAL1, STAG2, STARD10, STARD5, STAT3, STAT6, STING1, STK11, STK26, STK31, STK36, STMND1, STX2, STX3, STX7, SULF2, SULT1A1, SUMO3, SUN3, SUV39H1, SYCE2, SYCE3, SYK, SYNGR1, SYNPO2L, SYT12, SYTL5, TAB2, TADA3, TAF5L, TAF8, TAF9B, TALDO1, TAOK3, TAPBPL, TARM1, TARS3, TBC1D20, TBC1D22B, TBC1D25, TBC1D2B, TBC1D4, TBC1D9, TBC1D9B, TBCEL, TBX1, TBX4, TCEAL3, TCF25, TEAD2, TECR, TEF, TENM3, TERB2, TEX13A, TEX264, TEX30, TEX9, TFAM, TFDP2, TFR2, TGFB1, TGFB1I1, TGFB3, TGFBI, TGFBR3, TGIF1, TGM2, TGS1, THAP2, THAP6, THBD, THBS2, THG1L, THSD7B, THUMPD1, THUMPD2, TIGAR, TIMM17B, TIMM9, TIMP1, TIMP2, TIMP4, TIPRL, TK1, TLCD3A, TLE3, TLE5, TLL1, TLN1, TLN2, TM2D2, TM4SF4, TM4SF5, TMC3, TMC6, TMC7, TMED8, TMEM109, TMEM130, TMEM131, TMEM151A, TMEM17, TMEM176A, TMEM176B, TMEM179, TMEM18, TMEM184A, TMEM184C, TMEM192, TMEM198, TMEM217, TMEM222, TMEM237, TMEM43, TMEM50A, TMEM51, TMEM53, TMEM65, TMEM74B, TMEM82, TMEM86B, TMEM9, TMEM95, TMPRSS2, TMSB4X, TMT1B, TMTC3, TMX4, TNFRSF12A, TNFRSF13C, TNFRSF19, TNFRSF1A, TNFRSF1B, TNFRSF21, TNFSF13B, TNIP1, TNKS, TNKS2, TNNI1, TNP1, TNPO1, TNS3, TNS4, TOMM34, TOPBP1, TOR1AIP1, TOX2, TPD52, TPK1, TPM1, TPPP2, TPRA1, TRABD, TRAM1L1, TRAPPC10, TRH, TRIAP1, TRIM47, TRIM52, TRIM54, TRIM66, TRIM71, TRIP6, TROAP, TRPM4, TRPV5, TSGA10, TSPAN14, TSPAN15, TSPAN17, TSPAN3, TSPAN31, TSPAN4, TSSC4, TSSK3, TTC1, TTC19, TTC23, TTC24, TTC33, TTC39A, TTC39B, TTC6, TTC9B, TTLL1, TTLL10, TTLL3, TTYH1, TTYH2, TTYH3, TUB, TUBB3, TUBG2, TULP1, TYW5, UBA1, UBAP2, UBASH3A, UBASH3B, UBE2L6, UBE2M, UBE3C, UBIAD1, UBL4B, UBP1, UBQLNL, UBTD2, UBXN10, UBXN6, UBXN8, UCP2, UFC1, UNC5A, UNC5B, UNC5CL, UNC93A, UPF3B, UPRT, UQCC5, UQCRFS1, URB2, URGCP, USP12, USP15, USP3, USP35, USP44, USP53, UTF1, UTRN, UTS2B, VAMP8, VARS1, VASP, VAT1, VCL, VEZF1, VGF, VHL, VIL1, VIM, VPS37B, VPS45, VPS4A, VPS4B, VSIG1, VSIG10, VSIG8, VSTM2A, VWA3A, VWA5A, WASF3, WDR12, WDR20, WDR45B, WDR53, WDR7, WDR90, WHAMM, WIPI1, WNK3, WNK4, WNT4, WNT5B, WRAP53, WRNIP1, WSB1, WSB2, WWP2, WWTR1, XIRP2, XPNPEP1, XRCC4, XRCC6, XYLT1, YEATS2, YIPF6, YOD1, YTHDC2, ZBED4, ZBTB25, ZBTB6, ZBTB7B, ZBTB7C, ZBTB8A, ZC3H12C, ZC3H12D, ZCCHC12, ZCCHC13, ZCCHC17, ZDHHC20, ZDHHC9, ZFAND2B, ZFC3H1, ZFP14, ZFP36L2, ZFP57, ZFP92, ZKSCAN1, ZKSCAN3, ZMIZ1, ZMYM5, ZMYND12, ZMYND19, ZMYND8, ZSCAN12, ZSCAN2, ZSCAN5B, ZSWIM5, ZSWIM6, ZXDB, ZYX
Column: 41598_2022_25826_MOESM12_ESM.xlsx-diff_p_0_05_8weeks-STRING
Caption: The total number of differentially expressed genes (DEGs) in the **3**  Supplementary Table 3

Paper: PMC9744869 (part 2 of 4)
